Gene lists read by software from the paper's tables and supplementary files (Rummagene). Names were converted to human gene symbols, whatever the organism studied; row order is not kept.

Genes (100): FAHD2B, TIMM29, MAN2B1, GEMIN8, TMT1A, NUDT19, SEC31A, EDRF1, COG2, MLH1, MANF, NXT2, CDK2, LGALS1, NCAPD2, TJP1, REEP5, BCKDHB, DLST, FAHD1, ALG2, AUH, MLYCD, CEP76, HADHB, RRM1, PRPS2, IL6ST, MORF4L1, CMC4, TMED9, HEXB, NCAPH2, RCHY1, MMAA, GMPS, COX5B, FHIT, BTF3, ATP5F1D, GSE1, TBC1D17, SDHAF4, MAP2, SLC25A24, MCM3, CYB5B, IRF9, NDUFA10, C1QBP, RPS6KC1, SLC38A5, SLC33A1, CRYZ, CDV3, DPP7, CLUH, PDIA3, MPRIP, SSNA1, KEAP1, MKLN1, DPCD, PAXIP1, PDCD2L, TRIP13, ACAD9, GEMIN4, KLHDC4, NOP56, IDH3B, MCEE, CDK6, ECHS1, NCAPH, HYI, ATP1B3, USP16, MCM5, AK3, HLA-DRA, ALDH1L2, POLE3, GSTP1, CD63, GLYR1, COASY, NADK2, PDCD4, ACADSB, RAD18, MECP2, ALDH6A1, ARF1, SEC24D, IFIT5, ATP5PF, APOL3, DUT, DNMT1
Column: 41467_2022_28515_MOESM7_ESM.xlsx-CDK6_relapse_signature_txt-Unnamed_0
Caption: CDK6 inhibition or degradation in MM.1S cells and vice versa (Fig. 6B, Supplementary Data **4**)  Supplementary Data 4

Genes (10): UPRT, FCRL2, HYI, GSTP1, AUH, DNAJC1, GLO1, HID1, USO1, CYP20A1
Column: 41467_2022_Article_28515.nxml--Gene
Caption: Data 1. Using an FDR cutoff of 0.10, we found 130 proteins upregulated and **2**  Top downregulated proteins detected in global proteomics with their RNAseq profileUPRTDNAJC1FCRL2AUHHYIHID1GSTP1GLO1CYP20A1USO1

Genes (5): MCM5, RRM1, MCM3, TRIP13, PRPS2
Column: 41467_2022_28515_MOESM9_ESM.xlsx-Fig6c-6d-Unnamed_1

Paper: PMC8866544
